Source: Rummagene, which extracts columns of genes from supplementary tables. Genes are given as human symbols even where the study used another organism, and not in the table's order.

Genes (25): CLEC9A, KLRF1, THBD, CLEC12A, CD69, CD83, CLEC4M, CD86, CLEC4G, KLRB1, OLR1, CD14, CD80, CLEC6A, CD4, CLEC5A, CXCR4, CLEC4E, CLEC4D, CCR5, LRP1, CLEC7A, CLEC14A, CLEC10A, PTPRC
Column: jleub4A1116-496R.nxml--Marker
Caption: (CD80, CD83, and CD86), and a large panel of lectins, including CLRs and Siglec (**Table 1**)  Collagenase cleavage of surface moleculesMeansPopulation markersHLA-DRCD45CD1aCD1cCD11cCD14CD141LangerinEpcamMaturation markersCD80CD83CD86HIV entry receptorsCD4CXCR4CCR5CLRsCLEC4A (DCIR)CLEC4DCLEC4ECLEC4GCLEC4L (DC-SIGN)CLEC4MCLEC5ACLEC5BCLEC5CCLEC6ACLEC7ACLEC8ACLEC9ACLEC10ACLEC12ACLEC13B (DEC-205)CLEC13D (MR)CLEC14ASiglecsSiglec-1Siglec-3Siglec-5Siglec-6Siglec-9Siglec-16OtherCD69CD91

Paper: PMC5433859
